Source: Rummagene, which extracts columns of genes from supplementary tables. Genes are given as human symbols even where the study used another organism, and not in the table's order.

Genes (12): TEKTL1 DOCK5 MCTP1 AGK RPS6KA2 DNAH10 DYNC2H1 THSD4 SDK1 ADGRV1 DMD LPGAT1
Column: 41598_2024_Article_70732.nxml-Table_3-Overlap_gene

Genes (87): IQCK UBXN4 CWF19L2 GCSAML MAML1 YKT6 MAGI2 ZNF879 CNOT6 SLC16A14 SERINC3 LTC4S TMEM128 INTS6 BRINP3 NEK5 ARAF OR2G2 ADAMTS2 CANX TEKTL1 RUFY1 VCAN LGALS2 CAMK2B GGA1 SLC22A4 OR2G3 THSD1 ZFP2 FOXO1 GFPT2 ASNS SLC25A15 MFNG CDC42EP1 ZNF454 ADGRV1 GABRG3 DOCK5 SYN1 TIMP1 MRPS31 MAPK9 PDXP LPGAT1 OR10A3 ALG11 CARD10 RPS6KA2 MCTP1 THSD4 WDFY2 CCDC196 FCHO2 DYNC2H1 TMEM272 SQSTM1 ZNF354B GRM6 DMD PRKCQ DOK5 SUGP1 OR2C3 FILIP1L RASGEF1C TBC1D9B VPS36 SDK1 OR14K1 RAB2A PROP1 ADAMTS18 AGK CCDC70 SOX11 NEK3 OR13G1 WNT9A MGAT4B CKAP2 GPHN HNRNPH1 GCK CMSS1 DNAH10
Column: 41598_2024_70732_MOESM1_ESM.xlsx-Table_S4-Unnamed_8

Genes (56): ALG11 PDXP CKAP2 MRPS31 RASGEF1C RUFY1 SLC25A15 MFNG MAML1 MGAT4B CAMK2B VPS36 CDC42EP1 LTC4S THSD4 ZNF454 SDK1 ZNF354B THSD1 YKT6 AGK MAPK9 WDFY2 CANX CARD10 RPS6KA2 LGALS2 LPGAT1 ZNF879 GRM6 ADGRV1 DYNC2H1 INTS6 GPHN NEK3 DOCK5 FOXO1 CNOT6 ZFP2 WNT9A DNAH10 ARAF GGA1 GFPT2 SYN1 DMD HNRNPH1 TIMP1 TBC1D9B ADAMTS2 MCTP1 SQSTM1 VCAN NEK5 ADAMTS18 GCK
Column: 41598_2024_70732_MOESM1_ESM.xlsx-Table_S6-Unnamed_0

Paper: PMC11344843
